Paper: PMC5574596
Source: Rummagene, which extracts columns of genes from supplementary tables. Genes are given as human symbols even where the study used another organism, and not in the table's order.

Column: dddt-11-2481.nxml--Position
Caption: Patient and normal tissue information and the percentage of HTRA3-positive staining areaA5A7A8B1B2B5B6B7C1C2C3C4C5C6C7C8D1D2D3D5D6D7D8E1E2E3E4E5E6E7E8F1F2F3F4F5F6F7F8
Genes (21): C7, C4A, ACKR2, C6, F5, C2, F3, F8, ATP5PF, UBA7, PLEKHM1, C3, DIO2, MAB21L3, SEMA4D, DIO3, F2, F7, ARHGEF15, C5, CD80
